Paper: PMC11594518
Source: Rummagene, which extracts columns of genes from supplementary tables. Genes are given as human symbols even where the study used another organism, and not in the table's order.

Column: pone.0311374.s003.xlsx-Sheet1-Table_S2_78_shared_genes_in_DEGs_related_to_age_and_AD
Genes (67): ANK2, ARHGAP26, B4GALT1, CACNA1A, CD83, CHKA, CSGALNACT1, CTTNBP2, CX3CR1, DAGLB, DCAF6, DIP2A, DPYD, EGR1, ELL2, ELMO1, FMN1, HNRNPA2B1, HSP90AA1, IFNGR1, IGSF21, INPP4B, IPCEF1, IRAK2, IRAK3, KLF7, LDLRAD4, MAN1A1, MAP2K1, MERTK, MRC1, NFKBID, NR4A2, NR4A3, OLR1, OSBPL1A, PDE3B, PDE8A, PDK4, PER1, PIP5K1B, PLA2G4A, PRKCH, PSME4, PUM1, RAB31, RASGEF1C, REL, RIN2, SDK1, SERPINB9, SGK1, SIRAL2, SMAP2, SPP1, SPTLC2, SRGN, ST6GALNAC3, TBC1D16, TBXAS1, TENM4, TMEM156, TSC22D2, USP4, USP53, WASF2, YAF2

Column: pone.0311374.s004.xlsx-Sheet1-Table_S3_217_shared_genes_in_DEGs_related_to_human_age
Genes (208): ACSL1, ACTR2, AGPAT4, AMBRA1, ANKS1A, AOAH, APPL2, ARHGAP24, ARHGAP31, ARID5B, ATF6, ATOSA, ATP2A2, ATP2B1, AXL, BBX, BLNK, BTBD9, C3, CARMIL1, CCND3, CDK5RAP2, CDYL, CECR2, CELF2, CHST11, CIITA, CNOT2, CPEB3, CPED1, CPM, CPSF6, CSNK1A1, CUL1, DAPK2, DEPTOR, DICER1, DLEU7, DOCK10, DOCK11, DTNA, ECPAS, EDA, EML1, ENOX2, ERBIN, ERC2, EVA1C, EXOC4, FAM107B, FAM149A, FAM168A, FBXL17, FBXW11, FGD2, FKBP5, FOS, FOXO1, FRYL, GAB1, GAPVD1, GARNL3, GFAP, GGA2, GGTA1, GLDN, GNA13, GNAQ, GPHN, GRIA2, GRID2, GSN, GTF2F2, H2AC6, HAVCR2, HECTD4, HERPUD1, HIPK2, HNRNPDL, HNRNPU, IKBKB, INSR, IRS2, JAZF1, JDP2, KANK1, KCNAB1, KCNIP1, KCNK13, KCNMA1, KIAA1328, KLHL4, LCP2, LGR5, LPAR6, MAF, MAP3K8, MAPK8, MAT2A, MBP, MCF2L, MCL1, MPRIP, MPZL1, MSR1, MYO1E, NAMPT, NCOA3, NFIA, NHSL1, NIN, NLGN4Y, NPL, NR2C2, OGA, OLA1, OSBPL9, PADI2, PAPOLG, PCCA, PDGFB, PDS5A, PHC2, PIAS1, PIP4K2A, PLEKHA2, PLEKHH1, PMS1, PPARD, PPFIBP2, PPM1B, PRAM1, PRDM11, PRKCB, PRKD3, PTBP3, RAC1, RAPH1, RASGRF2, RASSF4, RBM33, RBMS1, RGS1, RGS12, RHBDF2, RIN3, RNF130, ROCK1, ROR1, RSRC1, RUFY3, RUNX1, SAMD4B, SAT1, SCIN, SEC14L1, SERPINE1, SETD2, SF1, SGCZ, SGMS1, SH3TC1, SHROOM3, SLAIN1, SLC11A1, SLC11A2, SLC1A3, SLC22A23, SLC2A3, SLC2A5, SLC44A2, SMAD2, SMCHD1, SMOC1, SOCS6, SORL1, SRFBP1, SRSF5, SSH2, STK24, SUSD6, TAF1D, TANC1, TBC1D1, TBC1D15, TGFBR1, THOC2, TLN1, TLR1, TRAPPC8, TRPC4AP, TRPS1, TSC22D3, TTC3, UBR2, USP14, USP25, WDR11, WHRN, WWP2, ZBTB16, ZDHHC14, ZFP36L1, ZNF609, ZNF708, ZNF710, ZNF804A, ZNF846

Column: pone.0311374.s006.xlsx-Sheet1-Table_S5_234_shared_genes_in_DEGs_related_to_human_AD
Genes (222): A2M, ABCC4, ABHD12, ABHD3, ACIN1, ACSL4, ADAM10, ADD1, ADGRB3, ADNP, AEBP2, AFF4, AHCYL2, AHI1, AIG1, AKR1A1, ANGEL1, ANKRD22, ANKRD44, AP1B1, APAF1, ARHGAP5, ARID4A, ASAH1, ATF7IP, ATG7, BICD1, BIRC6, BNC2, BRWD3, C1QB, C3AR1, CALM1, CARD8, CCNH, CCNY, CD53, CDC42SE2, CDK19, CENPP, CEP290, CHST15, CHSY3, CLEC2D, COPA, CPVL, CSF1R, CYRIB, CYTH1, DDX3X, DDX46, DENND3, DNAAF9, DNM2, DOCK5, DOCK7, DSCAM, DST, DYRK1A, EGR3, ELF1, EPB41L3, EPC1, EPN2, ETV6, EWSR1, EXOC6B, EZH1, FAM13B, FANCL, FAR1, FBXW4, FCHO2, FOXJ3, FOXO3, FOXP1, FOXP2, FRA10AC1, FRMD4A, FXR1, GALNT1, GAREM1, GAS7, GBE1, GLG1, GNAS, GNB1, GPBP1L1, HNRNPC, HRH2, HUWE1, IFRD1, IKZF1, IL1B, IL4R, IL6ST, INPP4A, ITM2B, ITPR1, IVNS1ABP, KLF6, KMT2A, LIMS1, LPAR1, LPCAT2, LRCH1, LRRK1, LRRK2, LYN, MANBA, MAPK8IP3, MAPKAP1, MARK3, MBD5, MBNL1, MCF2L2, MED12L, MEF2C, MFF, MIB1, MICU3, MIS18BP1, MS4A6A, MS4A7, MT-ATP8, MT-CYB, MTSS1, MYH9, NAV2, NCKAP1L, NCKAP5, NCOA1, NCOR1, NEDD4L, NFAT5, NSUN6, OSBPL8, OTULINL, P4HA1, PAG1, PALD1, PARVG, PCED1B, PHYKPL, PICALM, PIK3CB, PLCL1, POU2F2, PPARG, PPP4R3A, PRKCE, PRMT2, PSAP, PTGES3, PTGS2, PTPN14, PUM3, QTMAN, RAB10, RALY, RAPGEF2, RASSF8, RGS10, RHEB, RHOA, RNF111, RNF144B, RPS6KA3, RTN4, RUNX2, SAP30BP, SEC62, SECISBP2, SEMA4D, SERPINB6, SETX, SH2B3, SHOC1, SHTN1, SKIL, SLC25A13, SLCO2B1, SPIRE1, SRGAP3, SSR1, ST6GAL1, STAMBPL1, STARD13, STK10, STRBP, STX6, SUCLG2, SYAP1, SYT1, TANC2, TBC1D4, TIAM1, TLR2, TMCC3, TMEM163, TMEM52B, TNFRSF1B, TNRC18, TOP1, TPM3, TRA2B, TRERF1, TTYH2, TXNIP, UBL3, UBXN2B, VASH1, VGLL4, VPS45, VRK2, VTI1A, WDFY2, WSB1, WWC2, ZBTB46, ZCCHC7, ZNF518A
